Paper: PMC13736917
Gene lists read by software from the paper's tables and supplementary files (Rummagene). Names were converted to human gene symbols, whatever the organism studied; row order is not kept.

Column: 41538_2026_999_MOESM1_ESM.pdf-1-Gene_names
Genes (5): AKT1, EGFR, MTOR, PIK3CA, PTEN

Column: 41538_2026_999_MOESM1_ESM.pdf-8-Targets
Genes (42): ABCB1, ACE2, AKT1, ALB, BCL2L1, BRAF, CASP1, CASP8, CCND1, CCR5, EGFR, ELANE, EP300, ERBB2, F3, FGF2, HMOX1, IDO1, LGALS3, MET, MMP1, MMP2, MMP3, MMP9, MPO, NFE2L2, NFKB1, NOS2, NR3C1, PIK3CA, PIK3R1, PPARG, PTGS1, PTGS2, PTPN11, PTPRC, SERPINE1, SRC, STAT3, SYK, TNF, XIAP

Column: 41538_2026_999_MOESM1_ESM.pdf-9-HLA-A
Genes (26): ADORA2A, AHR, ALOX5, ATP12A, BIRC2, CCR3, COL18A1, CYP27B1, F2, GPR35, HTR3A, HTR4, ITGAL, MIF, NAT1, NR1H4, ODC1, PLA2G2A, PRKCD, PTGER4, PTPN2, SLC15A1, SLC16A1, SLC6A4, TACR1, TPMT

Column: 41538_2026_999_MOESM1_ESM.pdf-10-Unnamed_1
Genes (15): ABCB1, AKT1, ALB, EGFR, EP300, IDO1, MMP9, MPO, NFKB1, PIK3CA, PTGS2, PTPRC, SRC, STAT3, TNF
